Paper: PMC10807796
Source: Rummagene, which extracts columns of genes from supplementary tables. Genes are given as human symbols even where the study used another organism, and not in the table's order.

Column: sciadv.adj5279.nxml-Table_1-Ce_versus_Tc
Genes (7): UBXN4 GAS7 CHN2 SH3GLB1 SYNPR PRKAG2 ELMO1

Column: sciadv.adj5279.nxml-Table_1-Unnamed_6
Genes (9): PHF24 SERF2 SYNPR UBXN4 KIFC2 CHN2 MRPS25 CAMK2D DIXDC1

Column: sciadv.adj5279.nxml-Table_1-Unnamed_11
Genes (10): ZNF10 CAMK2D IGSF8 KRIT1 TPD52L2 ATF7IP OCIAD1 SCN4B CPNE1 GAS7
